Paper: PMC12065164
Source: Rummagene, which extracts columns of genes from supplementary tables. Genes are given as human symbols even where the study used another organism, and not in the table's order.

Column: 13287_2025_Article_4323.nxml-Table_1-Name
Genes (13): NPPA, CAMK2D, GJA1, ATP2A2, TNNI3, MYH6, CACNA1C, GAPDH, JPH2, TNNT2, MYH7, RYR2, NPPB
